Paper: PMC11368174
Source: Rummagene, which extracts columns of genes from supplementary tables. Genes are given as human symbols even where the study used another organism, and not in the table's order.

Column: crc-24-0069_table_s2_supps2.xlsx-Supp_Table_S2-Supplementary_table_2_Combined_genes_enriched_in_human_NEPC_PDX_samples_and_NE-like_mouse_models
Genes (1512): A3GALT2, ABCA9, ABCB8, ABCC3, ABCC4, ABI3BP, ABLIM2, ABR, ACACA, ACAP1, ACAP3, ACHE, ACLY, ACOT11, ACSS1, ACTL6B, ACTN4, ACVR2B, ADAM15, ADAM22, ADAM33, ADAM7, ADAM9, ADAMTS1, ADAMTS18, ADAMTS3, ADAMTS6, ADAMTSL2, ADAR, ADARB1, ADCY1, ADCY6, ADORA1, ADPRHL1, ADRA1A, ADRB2, ADTRP, AFF3, AGAP3, AGK, AGPAT1, AGR2, AGR3, AHNAK, AK5, AKAP7, ALDH1A1, ALDH1A3, ALDH1L2, ALDH5A1, ALDOC, ALG11, ALKBH7, ALOX5, AMDHD1, AMER3, ANAPC15, ANG, ANKRD35, ANKRD39, ANKRD6, ANKS1B, ANO7, ANO8, ANO9, ANTXR2, ANXA1, ANXA10, AP1B1, AP3B2, APBA1, APCDD1, APOBR, APP, APRT, AR, ARB2A, ARF4, ARFGAP3, ARG1, ARG2, ARHGAP11A, ARHGAP27, ARHGAP28, ARHGAP45, ARHGAP6, ARHGDIB, ARHGEF10L, ARHGEF2, ARHGEF28, ARHGEF37, ARHGEF6, ARL14, ARL2BP, ARL6IP5, ARL6IP6, ARMC10, ARPC3, ARSG, ASAH1, ASAP3, ASB1, ASB16, ASCL1, ASCL4, ASIC1, ASPM, ATCAY, ATG10, ATG4D, ATOSB, ATP12A, ATP13A1, ATP13A3, ATP1B1, ATP2A3, ATP2C2, ATP5PB, ATP8A2, ATXN10, ATXN7L2, AVIL, B3GNT7, B9D1, B9D2, BAALC, BAG3, BAIAP2, BARD1, BAZ1A, BCAS1, BCL2L11, BCL2L13, BEAN1, BEND7, BEST3, BEX1, BFSP1, BHLHA15, BICDL1, BICDL2, BLM, BLVRA, BMAL2, BMP7, BMP8A, BMP8B, BMPER, BMPR1B, BNIPL, BORA, BPGM, BRAT1, BRI3, BRI3BP, BRINP2, BRIP1, BSN, BSPRY, BST1, BTBD17, BTBD3, BUB1, BUB1B, BUB3, C1QTNF9, C2CD4A, C2CD4B, C2CD5, CAB39L, CABP7, CACNA1A, CACNA2D3, CACNB2, CADM2, CALB1, CALCA, CAMK1D, CAMK2B, CAMK2N2, CAMKK2, CAMSAP1, CAMTA1, CAPN12, CAPN8, CAPNS2, CAPSL, CAPZA1, CARHSP1, CARMIL1, CARMIL2, CARMIL3, CATSPERB, CBFA2T2, CBLN2, CBR3, CBX5, CCDC102A, CCDC125, CCDC136, CCDC14, CCDC150, CCDC154, CCDC160, CCDC170, CCDC33, CCDC77, CCDC88A, CCDC93, CCK, CCKBR, CCN1, CCN6, CCNA2, CCND1, CCNE2, CD101, CD320, CD3G, CD9, CD93, CDC25B, CDC42, CDC5L, CDCA5, CDCA7, CDCA8, CDH15, CDH17, CDH2, CDH22, CDH3, CDH6, CDHR1, CDK5R1, CDK5R2, CDK5RAP2, CDK7, CDKAL1, CDKL4, CDKN2C, CDKN3, CELF4, CENPF, CENPI, CENPQ, CENPV, CEP104, CEP152, CEP192, CEP41, CEP55, CEP57L1, CEP72, CEP76, CEP78, CEP85, CEP97, CFAP263, CFAP65, CGA, CHAF1A, CHAF1B, CHD5, CHD7, CHEK1, CHGA, CHGB, CHIT1, CHKA, CHPT1, CHRM1, CHRM4, CHRNA2, CHRNA3, CHRNA7, CHST1, CHST15, CHTOP, CIITA, CIT, CKAP2L, CKS1B, CLCA2, CLDN8, CLIP2, CLIP3, CLN3, CLSPN, CLTC, CLVS1, CNKSR3, CNN2, CNOT12, CNPY4, CNTD1, CNTLN, CNTN3, CNTNAP2, COBLL1, COL14A1, COL28A1, COL4A4, COL6A6, COLEC12, COPB2, COQ10A, CORIN, CORO2B, COX5B, CPA5, CPNE3, CPOX, CPSF7, CPT1C, CRABP2, CREB3L1, CREB3L4, CREB5, CREBZF, CRMP1, CROT, CRTAC1, CRTAP, CRY1, CRYZL1, CSF3R, CSGALNACT1, CSRNP1, CSRNP3, CTSE, CTSH, CTSW, CXCR3, CYB5R2, CYP11A1, CYP1B1, CYP27A1, DAB2, DAP3, DAPK2, DAPL1, DCAF4, DCLK2, DDC, DDX11, DDX54, DEF6, DEK, DENND10, DENND1C, DES, DHRS4, DHRS9, DIO2, DIRAS1, DISP2, DISP3, DKKL1, DLGAP3, DLL1, DLL3, DMPK, DNAAF11, DNAH5, DNAH8, DNAH9, DNAJA2, DNAJC18, DNAJC6, DNMT1, DNMT3A, DNMT3B, DOCK8, DOK6, DONSON, DPP7, DPYSL5, DRAM1, DRD2, DSC1, DSC3, DSCAML1, DTD2, DTL, DTX2, DUS2, DUSP10, DUSP2, DUSP28, DUSP4, DZANK1, E2F1, E2F6, E2F7, EARS2, EBF4, ECE2, ECSIT, ECT2, EEF1AKMT3, EEF1D, EEF1G, EEF2K, EEPD1, EFCAB7, EFNA1, EFNA4, EFR3B, EGF, EHBP1L1, EHD1, EID2B, EIF2AK4, EIF4B, ELAVL4, ELF1, ELFN2, ELL2, ELOF1, ELOVL2, ELOVL5, ELP5, EMB, EMC9, EML2, EMX1, ENDOD1, ENDOG, ENPP1, ENPP3, EOMES, EPC2, EPHA5, EPHA8, EPHB4, EPM2A, EPN3, EPS8L1, ERBB2, ERFE, ERG, ERGIC1, ERLIN2, ESPL1, ESRRG, ETF1, ETNK2, ETV3, ETV5, EVA1A, EVI5L, EXO1, EXOSC10, EZH2, F2RL1, FAAH, FABP5, FAM117A, FAM151B, FAM162A, FAM168A, FAM171A2, FAM3A, FANCC, FANCE, FANCI, FANCL, FAS, FBRS, FBXO17, FBXO32, FBXO41, FBXO42, FBXO5, FBXW7, FCRL5, FDFT1, FFAR2, FGD3, FGF1, FGF7, FGF9, FIGNL1, FKBP4, FKBP5, FLII, FLNB, FMN2, FOLH1, FOXA1, FOXA2, FOXO6, FOXP1, FOXQ1, FRMD4B, FRMD5, FSIP1, FST, FSTL1, FTH1, FUT9, FXYD3, FXYD6, FYB1, FZD8, GAD1, GALNT7, GART, GAS2L3, GAS7, GASK1B, GATA2, GBP4, GC, GDA, GEN1, GFPT1, GGCT, GGT7, GHRH, GINS1, GKAP1, GLCCI1, GLI1, GLIPR1, GLIPR2, GLS2, GMPR, GNA14, GNAO1, GNB5, GNG4, GNL3, GOLGA5, GOLGA7B, GP1BB, GPATCH4, GPC4, GPD2, GPR108, GPR12, GPR132, GPR142, GPR153, GPR183, GPR19, GPR39, GPR6, GPRIN1, GPSM2, GRAMD2A, GRB7, GRHL2, GRIK1, GRIK5, GRM2, GRM8, GRP, GRPR, GSTA3, GSTO1, GTF2E2, GTF2H4, GTPBP2, H2AJ, H2AZ2, H2BC21, H3C6, H4C4, H4C8, HACE1, HAUS1, HAUS5, HCFC1, HCN2, HCN3, HCN4, HDAC5, HDDC2, HECTD2, HELLS, HEPACAM2, HERPUD1, HES6, HEY1, HFM1, HIC2, HIGD2A, HIPK1, HMGB3, HMGN3, HNRNPA3, HNRNPDL, HNRNPL, HNRNPUL1, HOMER2, HOOK1, HOXA13, HOXB13, HOXD10, HOXD11, HOXD13, HOXD3, HOXD8, HP, HP1BP3, HPCA, HPS3, HS1BP3, HS3ST1, HSF2, HSPA2, HYAL3, ICA1, ICA1L, ID2, ID4, IDH1, IFITM1, IFNGR1, IFT122, IFT140, IFT57, IFT80, IGF2R, IGFBPL1, IGSF10, IKZF3, IL17C, IL1R1, IL1R2, IL2RB, IL31RA, ILDR2, ILF3, IMMP2L, IMPDH2, INA, INCENP, ING1, ING3, INO80C, INPP5D, INSM1, INSM2, INSYN2B, INTS11, INTS7, IPO9, IQGAP3, IQSEC2, IRAK1BP1, IRAK3, IRF1, ISL1, ITGB3BP, ITGB5, ITIH2, ITM2A, ITM2B, ITPKB, ITPR3, ITPRID1, IVNS1ABP, JAKMIP2, JAM3, JPH4, KANK4, KATNAL1, KBTBD2, KCNA1, KCNC1, KCNE3, KCNG1, KCNH2, KCNH3, KCNH5, KCNH7, KCNH8, KCNJ15, KCNJ6, KCNK10, KCNK16, KCNU1, KCTD11, KIF13A, KIF14, KIF18A, KIF18B, KIF1A, KIF1C, KIF23, KIF24, KIF2C, KIFC1, KIFC3, KIT, KLF12, KLF2, KLF4, KLF9, KLHDC2, KLHDC8A, KLHL14, KLHL23, KLHL32, KLHL41, KLHL42, KLK7, KLRD1, KLRK1, KNDC1, KNG1, KNL1, KNTC1, KPNA2, KREMEN1, KRT14, KRT15, KRT19, KRT20, KSR2, L1CAM, L3MBTL3, L3MBTL4, LAMP2, LAS1L, LATS2, LCORL, LDAF1, LDLRAP1, LEO1, LFNG, LGALS3, LHFPL5, LIG1, LIN9, LINGO2, LMAN1L, LMNB2, LMO1, LMTK1, LONRF1, LOXL4, LPCAT3, LPCAT4, LRCH2, LRP4, LRRC26, LRRC45, LRRC73, LRRFIP2, LRRK2, LSM4, LSP1, LUM, LUZP1, LYPD1, LZTS3, MAD2L1, MADD, MAFB, MAGED2, MAGEH1, MAGEL2, MAL, MALT1, MANEA, MANEAL, MAP10, MAP1LC3B, MAP2, MAP2K3, MAP3K7, MAP3K9, MAPK13, MAPK15, MAPK8, MAPK8IP1, MAPKAPK3, MARK1, MASP2, MAST1, MAT2B, MAX, MBD1, MCCC2, MCM3, MCM6, MCOLN3, MCUR1, MDC1, MEFV, MEGF10, MELK, MEMO1, MERTK, MEST, MET, METRN, METTL1, MEX3B, MFSD6, MGAT4B, MGAT5B, MITF, MKNK2, MKX, MLEC, MLLT11, MLXIP, MLXIPL, MMP24, MMS22L, MNS1, MON1B, MPC2, MPHOSPH9, MPND, MPPED2, MPZL2, MREG, MRPL32, MRPL38, MSH6, MSMB, MSN, MSX1, MTCL3, MTRF1L, MTSS1, MUTYH, MVB12B, MYBL1, MYBPHL, MYC, MYEF2, MYO19, MYO1G, MYO1H, MYT1, NAA40, NAB1, NABP1, NAGPA, NANS, NAPB, NASP, NCAM2, NCAPG, NCEH1, NCF2, NCOA4, NDST4, NECAB2, NECTIN4, NEDD4L, NEFH, NEGR1, NEIL2, NEK2, NEK5, NELL1, NEMP2, NEUROG3, NFKB1, NFKB2, NFKBIA, NGB, NGF, NHLRC3, NHS, NINL, NIPAL3, NKAIN2, NKD1, NKX3-1, NOL4, NOP9, NOS1, NOTCH2, NPAS1, NPAS4, NPC2, NPHP4, NPPB, NPTX1, NPY2R, NR0B2, NR2C1, NR4A1, NR4A3, NRCAM, NRIP1, NRM, NRTN, NRXN1, NSD2, NSG2, NSMCE1, NTF3, NTNG2, NUDT18, NUDT19, NUDT4, NUF2, NUP188, NUP98, NUPR1, NUSAP1, NYAP2, OAS2, ODAD3, OGDHL, OLFM2, OLR1, OMA1, ONECUT2, OPA3, OPHN1, OPRD1, ORC5, OSBPL5, OSGEP, OSMR, OSR2, OTUB2, OTX1, OVOL2, OXSR1, P2RX5, PABPC1, PACSIN3, PAFAH1B1, PAICS, PAK5, PALM2AKAP2, PALS1, PAM, PANX1, PAOX, PAPSS2, PARM1, PARP2, PCDH8, PCLO, PCNA, PCNT, PCYT1B, PDCD2L, PDCD4, PDCL, PDE9A, PDLIM5, PELI2, PEX11A, PEX11G, PEX5L, PGAP1, PGBD1, PGBD5, PGPEP1, PHF19, PHF23, PHKB, PHTF1, PHYHIPL, PIEZO1, PIF1, PIGH, PIH1D2, PIK3CB, PIK3CG, PIK3R1, PIK3R6, PIM3, PIN1, PIP4P2, PIPOX, PIR, PIRT, PITPNC1, PITPNM2, PKDCC, PLA2G2C, PLA2G4A, PLA2G4F, PLCB2, PLEKHG5, PLEKHH2, PLEKHS1, PLIN3, PLK1, PLP2, PLXDC2, PLXNA2, PLXND1, PMM2, PMPCA, POGK, POGLUT2, POLD1, POLD3, POLE, POLE4, POLR2I, POLR3E, POMC, POPDC1, POU3F2, PPA1, PPA2, PPEF2, PPIP5K1, PPM1F, PPP1R1B, PPP1R3D, PPP2R2A, PPP3CA, PRADC1, PRC1, PRDX1, PRELID3A, PREX1, PREX2, PRKAB2, PRKCD, PRKCH, PRMT3, PRMT8, PROX1, PRR11, PRR13, PRR15L, PRR5, PRRG1, PRRX2, PRTG, PSCA, PSD, PSIP1, PSRC1, PSTPIP1, PTBP1, PTGER2, PTGER4, PTOV1, PTPDC1, PTPN13, PTPN14, PTPRN, PTX3, PWWP3B, PYCR1, PYCR3, QRICH2, RAB10, RAB11FIP5, RAB17, RAB18, RAB27A, RAB27B, RAB31, RAB3A, RAB3IL1, RAB43, RABAC1, RABEP2, RACGAP1, RAD51B, RAD54L, RADIL, RAET1E, RALB, RALGPS1, RALYL, RAMP1, RANBP3L, RANGAP1, RAP1A, RAP2B, RAPGEF4, RARG, RASAL3, RASD1, RASSF3, RASSF6, RBBP4, RBM20, RCAN3, RCOR2, RDH11, RDX, REEP3, REG4, REPS2, REST, RET, REV3L, REXO2, RFC2, RFC4, RFX2, RGL3, RGS10, RGS13, RGS17, RGS2, RGS7, RGS9, RHBDD2, RHEBL1, RHOBTB3, RHOU, RHOV, RHPN2, RIMBP2, RIMKLA, RIOX2, RIPK1, RIT1, RNF10, RNF128, RNF135, RNF144B, RNF149, RNF168, RNF24, RNF43, ROBO1, ROPN1L, RORA, RORB, RPF2, RPL10A, RPL23, RPL37, RPL6, RPL7, RPRM, RPS18, RPS6, RPS6KA1, RPS6KL1, RRAS2, RRS1, RTBDN, RTN1, RTN2, RTN4R, RUFY3, RUNDC3A, RUNX1, RUNX1T1, RUVBL2, RYR2, S100A4, S100PBP, S1PR2, SAAL1, SALL2, SAR1A, SAV1, SBK1, SBSN, SCARA5, SCG2, SCG3, SCG5, SCN3A, SCN8A, SCN9A, SCNN1A, SCNN1G, SCRT1, SDF2L1, SDHAF1, SDR39U1, SEC23IP, SEMA3C, SEMA4A, SEMA4F, SEMA5B, SEMA6C, SEMA6D, SEPSECS, SERGEF, SERINC5, SERP2, SESTD1, SETBP1, SETD7, SEZ6, SFT2D1, SGCB, SGMS1, SGPP1, SH3GL2, SH3GLB1, SH3PXD2A, SH3TC2, SHC1, SHD, SHISA6, SHISA9, SHOX2, SHROOM1, SIVA1, SIX1, SIX5, SKA1, SKI, SKIDA1, SLAMF7, SLC10A7, SLC11A2, SLC12A2, SLC12A4, SLC12A8, SLC16A6, SLC22A15, SLC22A5, SLC25A16, SLC25A37, SLC25A43, SLC25A48, SLC26A11, SLC26A4, SLC26A9, SLC27A1, SLC2A12, SLC2A13, SLC2A4, SLC30A4, SLC30A5, SLC35A2, SLC35D3, SLC35G2, SLC36A4, SLC38A1, SLC44A3, SLC44A4, SLC5A9, SLC67A2, SLC68A1, SLC6A17, SLC6A8, SLC7A8, SLC8B1, SLC9A2, SLC9A7, SLCO3A1, SLITRK6, SMAD9, SMARCA4, SMARCAD1, SMARCB1, SMC1B, SMC2, SMC4, SMIM1, SMO, SMPD3, SNAP23, SNAP25, SNAPC2, SNCAIP, SNX30, SOCS2, SOX13, SOX2, SOX5, SOX8, SP4, SPA17, SPAG5, SPC25, SPDEF, SPDYA, SPEG, SPINK8, SPIRE2, SPN, SPON2, SPRYD3, SPTY2D1, SQOR, SRGAP2, SRRM3, SSBP2, SSX2IP, ST13, ST18, ST3GAL4, STEAP1, STEAP3, STEAP4, STIL, STK32B, STK33, STMN3, STON1, STRA6, STRIP2, STX1A, STX2, STXBP1, SUFU, SUGP2, SV2A, SV2B, SVBP, SVIL, SWAP70, SYAP1, SYCE2, SYN1, SYNGR4, SYP, SYT1, SYT11, SYTL3, TAC1, TACSTD2, TAF5L, TAF6, TAFA1, TAGLN3, TAL1, TANGO2, TAPT1, TAX1BP1, TBKBP1, TBX1, TBX21, TC2N, TCERG1L, TCF12, TCF19, TCP11L1, TDRP, TEAD3, TENM4, TENT4A, TENT5C, TENT5D, TEX22, TEX264, TEX30, TFAP2C, TFF3, TFG, TFPT, TGFBR2, TGM4, THOC7, TIMELESS, TIPE1, TKTL1, TLCD3B, TLE3, TLN2, TLR1, TLR2, TLR6, TM4SF5, TMBIM1, TMC6, TMC8, TMCC3, TMCO4, TMED1, TMED3, TMEM108, TMEM121, TMEM144, TMEM145, TMEM150C, TMEM151A, TMEM151B, TMEM161A, TMEM163, TMEM167B, TMEM168, TMEM169, TMEM171, TMEM176A, TMEM176B, TMEM178B, TMEM198, TMEM231, TMEM255B, TMEM44, TMEM63C, TMEM64, TMEM65, TMEM79, TMEM80, TMEM87A, TMEM87B, TMPRSS2, TMTC1, TNFRSF10B, TNFRSF19, TNFRSF25, TNFRSF8, TNFSF10, TNFSF9, TNR, TNS1, TOB2, TOE1, TOP2A, TOX, TPH1, TPPP, TPX2, TRAM1L1, TRIB1, TRIM16, TRIM36, TRIM55, TRIM6, TRIM67, TRIM9, TROAP, TRPC1, TRPM4, TRPS1, TSC22D1, TSC22D3, TSLIG3A, TSPAN5, TSPEAR, TTC8, TTK, TTL, TTLL7, TUBA1A, TUBB2B, TUBE1, TUBGCP2, TUBGCP3, TUT7, TWIST2, TYMS, UBA2, UBALD2, UBC, UBE2E2, UBE2H, UBE2Q2, UBE2QL1, UBE2T, UBP1, UCHL1, UNC13A, UNC79, UNC80, UNC93A, UNK, UPK1A, USP1, USP11, USP49, USP54, VDAC1, VEZF1, VGF, VIL1, VMP1, VPS13A, VTI1B, WASF1, WBP1L, WDFY4, WDR62, WDR76, WFDC2, WFIKKN1, WIF1, WIPF1, WIPF2, WIPI1, WNK4, WNT5B, XKR7, XPNPEP1, YAP1, YIPF2, YPEL1, ZBTB12, ZBTB14, ZBTB16, ZBTB42, ZC3H12A, ZC3H12C, ZCCHC8, ZFAND2A, ZFHX2, ZFP30, ZFP36, ZFP36L2, ZFYVE21, ZMYM3, ZMYND10, ZMYND15, ZNRF3, ZSWIM5, ZSWIM7, ZYX
